Gene lists read by software from the paper's tables and supplementary files (Rummagene). Names were converted to human gene symbols, whatever the organism studied; row order is not kept.

Genes (18): BST2, EGR1, ERBB2, IFI27, IFI44, IFI44L, IFIT1, IFIT2, IFIT3, IFITM3, ISG15, MX1, OAS1, OAS2, OASL, PSMB8, SAMD9, VIM
Column: DM2019-1372571.nxml--Gene; DM2019-1372571.nxml--Gene_name
Caption: IFIT2, and MX1 showed similar associations (P < 0.05) (Figures 3(a) and 3(c) and **Table 3**  Overall survival analysis based on the expression of the hub genesHR (95% CI)ERBB2VIMEGR1PSMB8IFI44IFI44LIFIT2IFIT3ISG15OAS1OASLSAMD9BST2IFI27IFIT1IFITM3MX1OAS2

Paper: PMC6948351
